Source: Rummagene, which extracts columns of genes from supplementary tables. Genes are given as human symbols even where the study used another organism, and not in the table's order.

Genes (21): COL11A1, COL15A1, COL18A1, COL1A2, COL3A1, COL4A1, COL6A3, CRISPLD2, ENTPD1, FMOD, GPC4, LAMA2, LAMB1, LAMC3, LTBP2, MFAP2, MMP7, SPON1, TNC, VCAN, WNT5A
Column: ccid-10-043.nxml--Treatment_1
Caption: same family of LCE transcripts that were specifically and strongly upregulated after treatment 2 (**Table 2**)  List of LCE transcripts induced after treatment 2 (cold–dry)LCE1ALCE1BLCE1CLCE1DLCE1ELCE1FLCE2ALCE2BLCE2CLCE2DLCE5ALCE6A

Genes (15): CCDC80, COL11A1, COL1A2, COL3A1, COL4A1, CRISPLD2, EFEMP1, EGFL6, FMOD, GPC4, LOX, OLFML2A, PRELP, SPON1, WNT5A
Column: ccid-10-043.nxml--Unnamed_2

Genes (12): LCE1A, LCE1B, LCE1C, LCE1D, LCE1E, LCE1F, LCE2A, LCE2B, LCE2C, LCE2D, LCE5A, LCE6A
Column: ccid-10-043.nxml--Gene

Paper: PMC5315211
